Source: Rummagene, which extracts columns of genes from supplementary tables. Genes are given as human symbols even where the study used another organism, and not in the table's order.

Genes (10): C12orf57, C2, C3, C4A, C5, C6, C7, C9, PLAC8, SUPT20H
Column: 10700_2023_Article_9407.nxml--Representative_name_of_concepts; 10700_2023_Article_9407.nxml--Unnamed_0; 10700_2023_Article_9407.nxml--Concept; 10700_2023_Article_9407.nxml--Concepts
Caption: The results of the scenario analysis are provided in Table **10**  The results of the scenario analysesC1C2C3C4C5C6C7C8C9C10C11C12C13C14C15

Paper: PMC9843109
